Paper: PMC12159228
Gene lists read by software from the paper's tables and supplementary files (Rummagene). Names were converted to human gene symbols, whatever the organism studied; row order is not kept.

Column: mmc2.xlsx-Sheet1-Unnamed_0
Genes (23): TRIM7, TRIM66, TRIM6, TRIM37, TRIM59, TRIM56, TRIM14, TRIM27, TRIM31, TRIM24, TRIM22, PML, TRIM25, TRIM33, TRIM44, TRIM45, TRIM3, TRIM26, TRIM21, TRIM8, TRIM47, TRIM28, TRIM67
